Paper: PMC11218265
Gene lists read by software from the paper's tables and supplementary files (Rummagene). Names were converted to human gene symbols, whatever the organism studied; row order is not kept.

Column: 13059_2024_3314_MOESM1_ESM.xlsx-Table_S1-Gene; 13059_2024_3314_MOESM1_ESM.xlsx-Table_S1-Ensembl_gene_ID; 13059_2024_3314_MOESM3_ESM.xlsx-Table_S3-Gene
Genes (99): PDE3B, GCK, JAK2, SLC22A12, MLXIPL, APOA5, GMPR, LIPC, GPLD1, MEPE, BRSK2, CEP57, COL4A4, CNIH2, APOC3, ALPL, RAB35, DTL, ABCG5, ABCB11, ABCA1, TMEM150B, SHBG, NT5C1A, PIEZO1, NF1, SMAD6, IL17RA, SCARB1, TUBB1, MPL, GP1BA, GOLGA8O, CRP, GPT, MSC, APBA1, LDLR, HBB, MLH1, DIS3L, RHAG, BRCA1, VPS52, GHSR, MC1R, CDC42SE1, BSN, NPR2, ALDH16A1, COL6A1, ARID4B, ADAMTS17, PIGK, ANGPTL2, CD36, PLIN1, PRRC1, ANGPTL4, KRT5, NR1H3, FHIP1A, LYPLAL1, CST3, LPL, IRS1, IL33, PCSK9, TEX22, ACAD11, ASGR1, KLF1, SLC2A9, COL6A3, ASXL1, CHEK2, TET2, PAPPA, STAB1, TMPRSS6, GP9, CLDN10, ADAMTS6, ANGPTL3, IQGAP2, GP1BB, SLC45A2, PALB2, GIGYF1, ZNF12, ZFAT, SCUBE3, LCAT, CETP, TXNDC16, ANGPTL8, ITGA2B, GOT1, RRBP1

Column: 13059_2024_3314_MOESM3_ESM.xlsx-Table_S4-Gene
Genes (87): CRP, LDLR, TMPRSS6, MLH1, ASXL1, ITGA2B, PIGK, KRT5, GPT, NF1, CETP, ARID4B, VPS52, ABCB11, TMEM150B, TXNDC16, DTL, GP1BA, GP9, COL4A4, APBA1, ASGR1, KLF1, JAK2, PALB2, PIEZO1, ANGPTL8, GPLD1, ALDH16A1, SLC2A9, PAPPA, RAB35, SCARB1, PCSK9, BRSK2, BRCA1, GIGYF1, RRBP1, ANGPTL4, GOT1, DIS3L, MPL, IRS1, LYPLAL1, SCUBE3, APOC3, SLC22A12, GCK, IL17RA, CLDN10, IL33, ADAMTS17, ACAD11, SHBG, ZFAT, NT5C1A, CEP57, TUBB1, LCAT, ADAMTS6, GMPR, CD36, ABCA1, PLIN1, FHIP1A, ALPL, MLXIPL, NR1H3, CNIH2, BSN, ZNF12, ANGPTL2, IQGAP2, ABCG5, TEX22, HBB, LPL, GP1BB, PDE3B, TET2, PRRC1, APOA5, ANGPTL3, NPR2, LIPC, CDC42SE1, MSC

Column: 13059_2024_3314_MOESM4_ESM.xlsx-Table_S5-Gene
Genes (14): VPS52, ANGPTL8, GOLGA8O, TEX22, GP1BA, COL4A4, NT5C1A, PIEZO1, CDC42SE1, MC1R, FHIP1A, GP1BB, PRRC1, ACAD11
